Source: Rummagene, which extracts columns of genes from supplementary tables. Genes are given as human symbols even where the study used another organism, and not in the table's order.

Genes (7): EXOSC1, EXOSC10, EXOSC3, EXOSC4, EXOSC5, EXOSC6, EXOSC9
Column: pgen.1008452.s016.xlsx-Table_S14_-_Exosome-Unnamed_1
Caption: H. musccarum proteins orthologous to important T. brucei proteins: Exosome-associated proteins.(XLSX)  Click here for additional data file

Paper: PMC6872171
